Paper: PMC10565876 (part 9 of 21)
Gene lists read by software from the paper's tables and supplementary files (Rummagene). Names were converted to human gene symbols, whatever the organism studied; row order is not kept.

Column: mmc5.xlsx-GNB2-PreyGene
Caption: Supplemental Table S5
Genes (1460): AAK1, AAR2, AARS1, ABCA12, ABCC8, ABCD3, ABCF1, ABCF2, ABCF3, ABHD14B, ABI1, ACACA, ACACB, ACLY, ACOT1, ACOT9, ACTA1, ACTN1, ACTN4, ACTR2, ADAR, ADD1, ADD3, ADNP, ADSL, AFG2A, AFG3L2, AFTPH, AGFG1, AGPS, AHCYL1, AHNAK, AHNAK2, AHSA1, AIMP2, AIP, AK9, AKAP1, AKAP12, ALDH18A1, ALDH1B1, ALDH3A2, ALG13, ALMS1, ALYREF, AMIGO2, AMPD2, ANAPC4, ANK2, ANKHD1, ANKRD17, ANKRD28, ANKRD40, ANKRD50, ANKRD52, ANKS1A, ANLN, ANXA1, ANXA2, AP3B1, AP3D1, APBB1, APBB2, APC, ARAF, ARAP3, ARCN1, ARF3, ARFGAP1, ARFGAP2, ARFGAP3, ARFGEF1, ARFGEF2, ARFGEF3, ARHGAP1, ARHGAP12, ARHGAP21, ARHGAP29, ARHGAP32, ARHGAP5, ARHGDIA, ARHGEF10, ARHGEF16, ARHGEF18, ARHGEF2, ARHGEF28, ARHGEF40, ARID1A, ARL6IP4, ARPIN, ARVCF, ASAP1, ASCC3, ASNS, ASNSD1, ATG2A, ATG2B, ATG3, ATP1A1, ATP5F1A, ATP5F1B, ATP5F1C, ATP6V1A, ATXN2, ATXN2L, BAG2, BAG3, BAIAP2, BAIAP2L1, BAZ1A, BAZ1B, BCAR1, BCAR3, BCAS3, BCCIP, BCL2L2, BICD2, BIRC6, BOD1L1, BOLA2, BRAP, BRD4, BRIP1, BTF3, BUB1B, CACYBP, CAD, CALD1, CAMK2G, CAMK4, CAMSAP1, CAMSAP2, CAND1, CAP1, CAPN1, CAPZA1, CAPZB, CARD10, CARMIL1, CARMIL2, CARS1, CASD1, CAST, CBL, CC2D1A, CCAR2, CCDC124, CCDC25, CCDC43, CCDC47, CCDC50, CCDC6, CCDC85C, CCDC88A, CCN1, CCNB1, CCNT1, CCSER2, CCT2, CCT3, CCT4, CCT5, CCT6A, CCT7, CCT8, CCZ1, CD2AP, CD44, CDA, CDC23, CDC27, CDC37, CDK1, CDK2, CDK4, CDKAL1, CDKL3, CDR2L, CDV3, CELF1, CELF2, CEMIP2, CEP131, CEP170, CEP170B, CEP192, CEP43, CEP44, CEP85, CEP97, CFL1, CGN, CHAMP1, CHD4, CHD6, CHD8, CHD9, CHERP, CHMP2B, CHMP4B, CHMP5, CHMP7, CHORDC1, CHTF18, CIAPIN1, CIC, CIP2A, CIT, CKAP5, CLASP1, CLIC1, CLINT1, CLMN, CLTC, CLUH, CNN2, CNN3, CNOT1, CNOT12, COG1, COG3, COIL, COL20A1, COMMD8, COPA, COPB1, COPB2, COPG1, COPG2, COPS3, COPZ1, CORO1B, CORO1C, CPNE3, CPSF2, CPSF3, CPSF6, CRACD, CRK, CRKL, CRLF1, CRNKL1, CRYBG3, CSDE1, CSE1L, CSRP1, CSTB, CSTF2, CSTF2T, CTIF, CTNNA1, CTNND1, CTNND2, CTPS1, CTSB, CTTN, CTTNBP2NL, CUEDC2, CUL4A, CYB5A, CYFIP1, CYLD, DARS1, DBN1, DBNL, DCAF1, DCD, DCP1A, DCP1B, DCTN1, DCTN2, DCTN4, DDX1, DDX11, DDX18, DDX19A, DDX21, DDX39A, DDX3X, DDX42, DDX43, DDX47, DDX5, DDX6, DENND4C, DEPDC1B, DFFA, DHRS2, DHX15, DHX16, DHX29, DHX30, DHX36, DHX37, DHX9, DIAPH1, DIAPH3, DIDO1, DIS3, DLD, DLG1, DLG5, DLGAP5, DNAAF2, DNAJA1, DNAJB1, DNAJC13, DNAJC7, DNHD1, DNM1L, DNM2, DNMBP, DNMT1, DOCK6, DOCK7, DOK1, DPYSL2, DPYSL3, DPYSL4, DRG2, DSG1, DSG2, DSP, DST, DTX3L, DUS2, DVL1, DVL2, DVL3, DYNC1H1, DYNC1I2, DYNC1LI1, DYNLL1, ECD, ECPAS, EDC3, EDC4, EDF1, EEF1A1, EEF1A2, EEF1D, EEF1G, EEF2, EEF2K, EFHD2, EFTUD2, EGFR, EHBP1, EHBP1L1, EHD1, EIF2A, EIF2AK4, EIF2B2, EIF2B4, EIF2S1, EIF3A, EIF3B, EIF3D, EIF3F, EIF3G, EIF3J, EIF3M, EIF4A1, EIF4B, EIF4E, EIF4ENIF1, EIF4G2, EIF4G3, EIF4H, EIF5, EIF5A, EIF5B, ELFN1, ELFN2, ELP2, ELP4, EMD, EMSY, ENAH, ENO1, ENSA, EP400, EPB41, EPB41L1, EPB41L3, EPB41L5, EPG5, EPHA2, EPPK1, EPRS1, EPS15, EPS15L1, EPS8L2, ERAL1, ERBIN, ERC1, ERC2, ERCC5, ERCC6L, ESYT1, ETF1, EXOC3, EXOC4, EXOC5, EXOSC10, EZR, FAM114A1, FAM114A2, FAM120A, FAM171A1, FAM171B, FAM91A1, FARSA, FARSB, FASN, FASTKD2, FASTKD5, FAT1, FAU, FBL, FBXO30, FDXR, FEN1, FERMT2, FHL1, FHOD1, FKBP15, FKBP3, FKBP4, FLNA, FLNB, FLNC, FMNL1, FOXK1, FRYL, FSCN1, FUBP1, FUBP3, FUS, FXR1, G3BP1, G6PD, GAK, GAPDH, GAPVD1, GART, GBF1, GCC2, GCHFR, GCN1, GEMIN5, GGA1, GGA3, GIGYF1, GIGYF2, GIPC1, GLMN, GMPS, GNAT1, GNB2, GNG12, GNL2, GOLGA2, GORASP2, GPHN, GPRIN1, GRK2, GSDMD, GSDME, GSE1, GSPT1, GSTCD, GTF2E2, GTF2F1, GTF2F2, GTF2I, GTF3C4, GTF3C5, GYG1, H1-0, H1-2, H1-4, H2AC18, H3-4, H4C1, HACD3, HACL2, HADHB, HAS1, HAT1, HAUS6, HBS1L, HCFC1, HDAC1, HDAC2, HDAC5, HDAC9, HDLBP, HEATR5A, HEATR5B, HEATR6, HELZ, HGS, HINT1, HIP1R, HIVEP2, HK1, HLCS, HLTF, HMMR, HNRNPA0, HNRNPA1, HNRNPA2B1, HNRNPA3, HNRNPD, HNRNPF, HNRNPH2, HNRNPK, HNRNPL, HNRNPM, HNRNPR, HNRNPU, HP1BP3, HS1BP3, HSDL2, HSP90AA1, HSP90AB1, HSPA1A, HSPA4, HSPA5, HSPA6, HSPA8, HSPB1, HSPD1, HSPH1, HUWE1, IARS1, IARS2, IBTK, IDH1, IFI16, IFIT5, IFT74, IGBP1, IGF2BP2, ILF3, ILK, INF2, INPP5F, INPPL1, INTS9, IPO4, IPO7, IPO8, IPO9, IQGAP1, IRAG2, IRAK1, IST1, ITGB1, ITPRID2, ITSN2, JMJD1C, JPT1, JUP, KANK2, KARS1, KATNA1, KDM3B, KEAP1, KHSRP, KIAA1143, KIAA1217, KIAA1671, KIDINS220, KIF11, KIF13A, KIF13B, KIF14, KIF15, KIF16B, KIF1B, KIF2C, KIF5B, KIFBP, KIRREL1, KLC1, KLC2, KMT2A, KNL1, KNSTRN, KNTC1, KPNA2, KPNB1, KRT18, KTN1, L2HGDH, LAMB2, LARP1, LARP4, LARS1, LAS1L, LASP1, LAT2, LBR, LCP1, LDHA, LDHB, LENG8, LGALS1, LIMA1, LIMCH1, LIMD1, LINGO4, LLGL1, LMNA, LPIN1, LPIN2, LPIN3, LPP, LRBA, LRPPRC, LRRC40, LRRC49, LRRC59, LRRC7, LRRFIP1, LSG1, LSM14B, LSR, LTN1, LUZP1, LYPLA2, LZIC, LZTFL1, MACF1, MAGEA4, MAGEB2, MAGED1, MAGED2, MAGI1, MAP1A, MAP1B, MAP1S, MAP2, MAP2K2, MAP2K3, MAP3K20, MAP4, MAP4K4, MAP4K5, MAP7D3, MAPKAP1, MAPT, MARF1, MARK2, MAST4, MATR3, MAVS, MB21D2, MBOAT7, MCAM, MCCC1, MCCC2, MCM3, MCM3AP, MCM4, MCM5, MCM6, MCM7, MEPCE, MGA, MIA3, MICAL3, MICALL1, MISP, MKI67, MLH1, MLLT11, MMS19, MOCS2, MORC2, MOV10, MPRIP, MRE11, MRTFB, MSH2, MSH6, MSN, MSRB3, MSTO1, MTCL2, MTHFD1, MTHFD1L, MTMR6, MTR, MUC16, MYBBP1A, MYH14, MYH7B, MYH9, MYL6, MYLK, MYO15B, MYO18A, MYO19, MYO1B, MYO1C, MYO5A, MYO5C, MYO6, MYO9B, MYOF, N4BP1, N4BP2, NAA30, NAA50, NACA, NACC1, NAMPT, NANP, NAP1L1, NAP1L4, NASP, NAT10, NBAS, NCAPD2, NCAPG, NCAPH, NCK1, NCKAP5L, NCOR1, NCOR2, NDC80, NDRG1, NECTIN2, NEDD1, NEDD4L, NEDD8, NEK9, NELFCD, NELFE, NES, NEXN, NF1, NF2, NFAT5, NFKB1, NFKB2, NFKBIE, NHLRC2, NHSL3, NIBAN2, NIPBL, NME2, NMT1, NNMT, NOB1, NOC2L, NOL10, NOL6, NOL9, NONO, NOP56, NOP58, NOS1, NOSIP, NPEPPS, NPLOC4, NPM1, NR3C1, NRBF2, NRBP1, NSF, NSFL1C, NSUN2, NUCLEOLIN, NUDC, NUDCD1, NUDCD2, NUDCD3, NUDT2, NUDT5, NUF2, NUFIP2, NUMA1, NUMB, NUMBL, NUP133, NUP160, NUP188, NUP205, NUP214, NUP50, NUP62, NUP88, NUP93, NUP98, NYNRIN, OASL, OAT, OCIAD1, OFD1, OGA, OGT, OLA1, OPTN, ORC2, OSBPL11, OSBPL8, OTUD4, OXSR1, PA2G4, PABPC1, PABPC4, PAGE2, PAICS, PAIP1, PAK2, PALD1, PALLD, PALM, PALM2AKAP2, PALS1, PAPOLA, PARD3, PARG, PARP1, PARP12, PASK, PATJ, PATL1, PBK, PC, PCBP1, PCCA, PCCB, PCID2, PCK2, PCLO, PCM1, PCMT1, PCNA, PCNP, PCNT, PDAP1, PDCD4, PDCD5, PDCD6IP, PDCL, PDCL3, PDIA6, PDLIM4, PDLIM5, PDLIM7, PDRG1, PDS5A, PDS5B, PDZRN3, PEA15, PEAK1, PELO, PES1, PEX5, PFAS, PFDN1, PFDN2, PFDN4, PFDN5, PFDN6, PFKFB2, PFKL, PFKM, PFKP, PGAM1, PGRMC2, PHACTR4, PHAX, PHB1, PHB2, PHGDH, PHKA1, PHLDB1, PICALM, PIH1D1, PIK3AP1, PIK3C2A, PIK3CA, PIK3R4, PINX1, PIP4K2A, PIP4K2C, PKM, PKN2, PKP2, PLA2G4A, PLAA, PLEC, PLEK2, PLEKHA1, PLEKHA5, PLEKHG3, PLEKHO2, PLIN3, PLPBP, PLS1, PLS3, PMS2, PNN, PNPLA6, POLD1, POLR1E, POLR2A, POLR2B, POLRMT, PPFIBP1, PPIA, PPID, PPIP5K1, PPIP5K2, PPME1, PPP1CA, PPP1R12A, PPP1R13L, PPP1R18, PPP1R37, PPP1R9B, PPP2R2A, PPP2R3A, PPP2R5D, PPP3CA, PPP4R1, PPP5C, PPP6R1, PPP6R2, PPP6R3, PRDX1, PRDX2, PRDX3, PRDX6, PREX1, PRKAA1, PRKAB1, PRKAR2A, PRKDC, PRMT7, PRMT9, PRORP, PRPF3, PRPF31, PRPF40A, PRPF8, PRPS1, PRRC1, PRRC2A, PRRC2B, PRRC2C, PRUNE1, PSMA4, PSMC2, PSMC3, PSMC5, PSMC6, PSMD1, PSMD12, PSMD2, PSMD3, PSMD4, PSMD8, PSME2, PTBP1, PTK2, PTPN1, PTPN11, PTPN12, PTPN13, PTPN23, PUF60, PUM2, PUS7, PYCR1, PYCR2, PYCR3, PYGB, PYGL, PYM1, R3HCC1L, R3HDM1, R3HDM2, RAB11FIP1, RAB11FIP5, RAB3GAP2, RAB3IL1, RABL6, RACK1, RAI14, RAN, RANBP1, RANBP2, RANBP3, RANGAP1, RAPGEF6, RAPH1, RARS1, RASSF5, RBBP7, RBM10, RBM11, RBM19, RBM25, RBM27, RBM39, RBMS1, RBMS2, RBMX, RC3H1, RC3H2, RCC2, RDX, RELA, RELL1, REPS1, RFC1, RFC2, RFC4, RFC5, RGPD3, RHOT2, RIC8A, RICTOR, RIF1, RIN1, RIPK1, RIPK2, RNF213, RNF214, RNF40, ROBO1, ROCK1, ROCK2, RPAP1, RPAP3, RPL10, RPL13, RPL14, RPL15, RPL17, RPL18, RPL18A, RPL19, RPL21, RPL22, RPL23, RPL24, RPL27, RPL27A, RPL3, RPL36AL, RPL4, RPL5, RPL6, RPL7, RPL7A, RPL8, RPL9, RPLP2, RPN1, RPN2, RPRD2, RPS11, RPS14, RPS15A, RPS2, RPS23, RPS24, RPS26, RPS3, RPS3A, RPS4X, RPS6, RPS6KA1, RPS6KC1, RPS7, RPS8, RPS9, RRBP1, RRM2, RSL1D1, RTCB, RTN3, RTN4, RUFY1, RUNX2, RUVBL1, RYR3, S100A11, S100A8, SACK1H, SAMHD1, SAP130, SAP30BP, SART1, SCFD1, SCYL1, SCYL2, SCYL3, SEC16A, SEC23IP, SEC24B, SEC31A, SEC61A1, SEH1L, SERBP1, SERPINB12, SETD2, SF1, SF3A1, SF3B1, SF3B2, SF3B3, SFPQ, SH3BP1, SH3BP5L, SH3GL1, SH3KBP1, SH3PXD2B, SH3RF1, SHC1, SHROOM1, SHROOM2, SHTN1, SIN3B, SIPA1, SIPA1L1, SKA3, SLAIN2, SLC12A4, SLC16A1, SLC1A5, SLC25A1, SLC25A10, SLC25A13, SLC25A3, SLC25A5, SLC25A6, SLC3A2, SLC4A7, SLC6A8, SLK, SLTM, SMAP1, SMAP2, SMARCA5, SMARCAD1, SMARCC1, SMARCE1, SMC2, SMC4, SMCHD1, SMCR8, SMG1, SMG7, SMG8, SMG9, SMPD4, SNAP23, SNAP29, SND1, SNRNP200, SNRPA1, SNRPB, SNRPD1, SNRPD3, SNW1, SNX1, SNX2, SNX4, SNX5, SNX6, SNX8, SNX9, SORBS1, SOX9, SP100, SP140L, SPAG1, SPAG5, SPECC1, SPECC1L, SPEF2, SPEG, SPTAN1, SPTBN1, SQSTM1, SRBD1, SRGAP2, SRP14, SRP54, SRP68, SRP72, SRPRA, SRSF11, SRSF3, SSH1, SSH3, SSR4, ST13, STAG1, STAM, STAM2, STAMBP, STAT1, STAT2, STAT3, STAT6, STAU1, STAU2, STBD1, STEAP3, STIP1, STK38, STMN1, STRAP, STRIP1, STRN, STT3B, STX5, SUB1, SUCLG1, SUGP1, SUGP2, SUGT1, SURF4, SWAP70, SYAP1, SYMPK, SYNCRIP, SYNE1, SYNE2, SYNJ1, SYNJ2, SYNPO, SYNRG, SZRD1, SZT2, TAB2, TACC1, TACC3, TAF1, TAF6, TAF7, TAGLN, TAGLN2, TANC1, TANC2, TANGO6, TANK, TARBP1, TARDBP, TARS1, TASOR, TBC1D1, TBC1D15, TBC1D2, TBC1D2B, TBC1D5, TBC1D8, TBCB, TBCE, TBCEL, TBK1, TCERG1, TCHP, TCOF1, TCP1, TDRD15, TDRD3, TEX10, TEX2, TFB1M, TFCP2, TFE3, TFIP11, THADA, THOC2, THRAP3, THUMPD3, TIGAR, TIPRL, TJP1, TJP2, TK1, TKT, TLE3, TLN1, TMEM33, TMOD3, TMPO, TMSB10, TMSB4X, TNIP1, TNPO1, TNRC6A, TNS1, TNS3, TOM1, TOMM34, TOR1AIP1, TOX4, TP53BP1, TP53BP2, TP53I11, TPD52, TPD52L2, TPM3, TPR, TPX2, TRAP1, TRIM25, TRIM28, TRIM56, TRIML2, TRIO, TRIP13, TRIP6, TRMT10C, TRMT5, TRPM2, TSC1, TSNAX, TSR1, TTC1, TTC28, TTC4, TTC9C, TTF2, TTI1, TTN, TUBA1B, TUBA1C, TUBA3E, TUBB, TUBB3, TUBB4B, TUBB6, TUBB8, TUBG1, TUBGCP2, TUBGCP3, TUFM, TWF1, TWF2, TXN, TXNDC12, TXNDC5, TXNDC9, TXNL1, TXNRD1, UBA1, UBA6, UBAP1, UBAP2, UBC, UBE2D3, UBE2M, UBE2O, UBE2V1, UBP1, UBR4, UFD1, UGDH, UNC13D, UNC45A, UPF1, UPF2, UPP1, UQCRC2, URI1, USO1, USP10, USP14, USP15, USP16, USP24, USP28, USP32, USP47, USP5, USP54, USP7, UTRN, VAPB, VARS1, VASP, VBP1, VCL, VCPIP1, VDAC2, VDAC3, VIM, VPS13C, VPS16, VPS25, VPS33A, VPS33B, VPS50, VPS8, VRK2, VWDE, WAPL, WARS1, WASF2, WASHC2C, WBP11, WDR33, WDR44, WDR70, WIPI1, WIPI2, WNK1, WNK2, WWOX, XIAP, XIRP1, XPO1, XPO7, XRN1, YAP1, YARS1, YBX1, YEATS2, YKT6, YTHDC2, YTHDF1, YTHDF2, YWHAB, YWHAZ, ZBTB33, ZC2HC1A, ZC3H11A, ZC3H15, ZC3H18, ZC3H7A, ZC3H7B, ZC3HAV1, ZDHHC5, ZFR, ZFYVE1, ZFYVE16, ZGRF1, ZHX3, ZMYM4, ZNF185, ZNF281, ZNF568, ZNF598, ZNF638, ZW10, ZXDB, ZYX

Column: mmc5.xlsx-GRWD1-Prey
Caption: Supplemental Table S5
Genes (678): A2ML1, AAK1, AARS1, AASDH, ABCF1, ABLIM1, ACACA, ACACB, ACIN1, ACOT1, ACTN1, ADAR, ADD3, ADNP, AHCTF1, AHNAK, AHNAK2, AHSA1, AKAP12, ANAPC1, ANKHD1, ANKRD17, ANKS1A, ANXA1, ANXA2, ANXA5, AP3D1, APBB1, ARCN1, ARF3, ARFGAP1, ARFGAP3, ARG1, ARHGAP1, ARID1A, ARID1B, ARL3, ARPIN, ASAP1, ASCC3, ATG2B, ATG3, ATP6V1A, ATXN2L, BAG3, BAZ1B, BCAS3, BCL2L2, BCL9, BMS1, BRD4, CACYBP, CALD1, CALM2, CAMSAP1, CAP1, CAPZA1, CAPZB, CCAR2, CCDC174, CCDC25, CCDC43, CCDC6, CCNT1, CCS, CCT2, CCT3, CCT5, CCT6A, CCT7, CCT8, CD2AP, CDC23, CDC5L, CDV3, CEBPZ, CEMIP2, CENPF, CEP170, CEP57L1, CFDP1, CFL1, CHAMP1, CHD4, CHD7, CHD8, CHORDC1, CIAPIN1, CIC, CIP2A, CKAP5, CLASP1, CLIC1, CLINT1, CNN2, CNN3, CNOT12, COBLL1, COIL, COL12A1, COMMD8, COPB1, COPG2, COPZ1, CORO1B, CPNE3, CPSF3, CPSF6, CRACD, CRK, CRKL, CROCC, CSDE1, CSRP1, CSTF2, CTNND1, CTPS1, CTTN, CYLD, DBN1, DBNL, DCP1B, DDB1, DDHD1, DDX10, DDX27, DDX39B, DDX3X, DDX42, DDX5, DDX60L, DEK, DHX15, DHX16, DHX29, DHX36, DHX9, DICER1, DNAH6, DNAJB1, DNAJC13, DNAJC8, DNM1L, DNMBP, DNMT1, DPYSL2, DPYSL3, DPYSL4, DRC3, DSG1, DSP, DVL2, DVL3, ECD, EEF1A1, EEF1A2, EEF1B2, EEF1D, EEF1G, EEF2, EFHD2, EHBP1, EIF2A, EIF2B4, EIF2S1, EIF3C, EIF4A1, EIF4B, EIF4G2, EIF4G3, EIF4H, EIF5, EIF5A, EIF5B, ELOA, ELP4, EMD, EMSY, ENO1, EPB41, EPRS1, EPS15L1, EPS8L2, ERC1, ESYT1, ETF1, EZR, FABP5, FAM114A1, FAM114A2, FAM50A, FAM91A1, FASN, FEN1, FHOD1, FKBP3, FKBP4, FLNA, FLNC, FNBP4, FOXK1, FTSJ3, FUBP3, FUS, G3BP1, G6PD, GABPA, GAPDH, GATAD2B, GCN1, GEMIN5, GIGYF2, GNL2, GOLGA2, GPATCH4, GRWD1, GSDME, GSTO1, GTF2E2, GTF2F2, H1-0, H2AC11, H2BC13, H4C1, HAT1, HAUS6, HBS1L, HCFC1, HDLBP, HERC1, HGS, HLCS, HNRNPA1, HNRNPA2B1, HNRNPA3, HNRNPD, HNRNPF, HNRNPK, HNRNPL, HNRNPM, HNRNPR, HNRNPU, HP1BP3, HS1BP3, HSP90AA1, HSP90AB1, HSPA1A, HSPA4, HSPA5, HSPA8, HSPB1, HSPH1, HUWE1, IBTK, IFI16, IFIT3, IFIT5, IFT172, IFT74, IGBP1, IGF2BP2, IK, ILF3, INPPL1, IPO7, IVL, JMJD1C, JPT1, JUP, KEAP1, KHSRP, KIAA1217, KIAA1671, KIF13B, KIF14, KIF5B, KLC1, KPRP, KRI1, KRT18, KTN1, LARP1, LASP1, LCN2, LCP1, LDHA, LGALS1, LGALS7, LIMA1, LIMCH1, LIN54, LLGL1, LMNA, LPIN2, LPIN3, LPP, LRRC37B, LRRC59, LRTM3, LUC7L, LUZP1, LYPLA2, LZIC, MAGEA4, MAGED2, MAP1B, MAP2, MAP4, MAP4K4, MAPK6, MAPT, MCCC1, MDC1, MED1, MEF2D, MIDEAS, MKI67, MLLT11, MPHOSPH10, MRE11, MRTFB, MSN, MTR, MUC16, MYH14, MYH9, MYLK, MYO15B, MYO6, MYO9B, N4BP1, NAA50, NACA, NACC1, NANP, NAP1L1, NAP1L4, NASP, NAT10, NCAPG, NCAPH, NCK1, NCOR1, NEK9, NELFA, NELFCD, NELFE, NES, NFAT5, NFKB1, NFKB2, NFKBIE, NOB1, NOC3L, NOL11, NOL8, NOLC1, NONO, NOP2, NPM1, NSFL1C, NT5C2, NUCLEOLIN, NUDC, NUDCD3, NUDT5, NUMA1, NUMB, NUMBL, NUP214, NUP50, NUP62, NUP88, OPTN, ORC2, PABPC1, PAGE2, PAICS, PAIP1, PAK2, PALLD, PALM2AKAP2, PAPOLA, PAPOLB, PARP1, PARP9, PATL1, PC, PCBP1, PCBP2, PCCA, PCCB, PCMT1, PCNP, PDAP1, PDCD5, PDCL, PDCL3, PDIA6, PDLIM4, PDLIM5, PDS5A, PEA15, PES1, PFDN2, PFDN5, PFDN6, PFKFB2, PFN2, PGAM1, PGRMC2, PHACTR4, PHAX, PHF3, PIH1D1, PKM, PLA2G4A, PLCD4, PLEC, PLEKHA5, PLIN3, PLRG1, PLS3, PNN, POF1B, PPFIBP1, PPIA, PPID, PPM1B, PPME1, PPP1R10, PPP1R13L, PPP4R1, PPP4R3A, PRDX1, PRDX4, PRDX6, PRPF3, PRPF40A, PRRC2A, PRRC2B, PRRC2C, PRUNE1, PSMD1, PSMD12, PSMD2, PSMD8, PTPN11, PTPN12, PTPN23, PUF60, PUS7, PXN, RAB11FIP1, RAB11FIP5, RAI14, RAN, RANBP1, RANBP2, RANBP3, RANGAP1, RAPH1, RARS1, RASSF8, RBBP7, RBM10, RBM11, RBM25, RBM26, RBM27, REPS1, RFC1, RIC8A, RNMT, RPA1, RPAP3, RPL13, RPL14, RPL18A, RPL24, RPL27A, RPL3, RPL4, RPL6, RPL7A, RPLP2, RPRD2, RPS20, RPS23, RPS3A, RPS6KA1, RRBP1, RRP12, RRP1B, RRS1, RSL1D1, RTN4, RUVBL1, S100A10, S100A11, S100A16, S100A7, S100A8, S100A9, SAFB, SAP130, SAP30BP, SART1, SART3, SCAF4, SCN5A, SCRIB, SEC16A, SEC24B, SERBP1, SERPINB4, SET, SF1, SF3A1, SF3B1, SF3B2, SFPQ, SH3BP5L, SH3KBP1, SH3PXD2B, SHC1, SHTN1, SIN3B, SIPA1L1, SKIC2, SLC25A27, SLC25A5, SLC38A10, SLC3A2, SLK, SLMAP, SMAP1, SMARCA5, SMARCAD1, SMCR8, SMG8, SNAP29, SNRPA1, SNRPD1, SNRPD2, SNRPD3, SNRPE, SNW1, SNX1, SNX2, SNX5, SNX6, SNX9, SON, SPTAN1, SRP54, SRP68, SRSF11, SSB, SSH3, ST13, STAM2, STAT1, STAT2, STAT3, STAU1, STIP1, STK38, STMN1, STRAP, SUB1, SUGP1, SUGP2, SUGT1, SUSD1, SWAP70, SYNJ2, SYNPO, TAF7, TAGLN2, TANGO6, TARDBP, TASOR, TBC1D15, TBC1D8, TBCB, TBCEL, TCERG1, TCHP, TCOF1, TCP1, TDP2, TEAD1, TFIP11, TGM1, THADA, THOC2, THRAP3, TIPRL, TJP1, TK2, TLN1, TMPO, TOX4, TPD52, TPD52L2, TPR, TRIM25, TRIM28, TRIP6, TSC1, TTC1, TTC28, TTF2, TTN, TUBA1B, TUBA3E, TUBB, TUFM, TWF1, TWF2, TXN, TXNDC9, TXNL1, U2SURP, UBAP2, UBAP2L, UBC, UBE2O, UBE2V1, UNC45A, USP14, USP15, USP36, USP9X, UTP14A, UTRN, VBP1, VCP, VCPIP1, VDAC2, VIM, WAPL, WARS1, WASHC2C, WBP11, WDR36, WDR43, WDR70, WIPI1, WIPI2, WWOX, XAB2, XRN1, YAP1, YARS1, YEATS2, YKT6, YLPM1, YTHDF1, YWHAB, YWHAQ, ZBTB33, ZC3H11A, ZC3H14, ZC3H4, ZC3HAV1, ZFR, ZFYVE16, ZGRF1, ZMYM4, ZNF185, ZNF280C, ZNF608, ZNF622, ZNF638, ZRANB2, ZYX

Column: mmc5.xlsx-GRWD1-PreyGene
Caption: Supplemental Table S5
Genes (679): A2ML1, AAK1, AARS1, AASDH, ABCF1, ABLIM1, ACACA, ACACB, ACIN1, ACOT1, ACTN1, ADAR, ADD3, ADNP, AHCTF1, AHNAK, AHNAK2, AHSA1, AKAP12, ANAPC1, ANKHD1, ANKRD17, ANKS1A, ANXA1, ANXA2, ANXA5, AP3D1, APBB1, ARCN1, ARF3, ARFGAP1, ARFGAP3, ARG1, ARHGAP1, ARID1A, ARID1B, ARL3, ARPIN, ASAP1, ASCC3, ATG2B, ATG3, ATP6V1A, ATXN2L, BAG3, BAZ1B, BCAS3, BCL2L2, BCL9, BMS1, BRD4, CACYBP, CALD1, CALM2, CAMSAP1, CAP1, CAPZA1, CAPZB, CCAR2, CCDC174, CCDC25, CCDC43, CCDC6, CCNT1, CCS, CCT2, CCT3, CCT5, CCT6A, CCT7, CCT8, CD2AP, CDC23, CDC5L, CDV3, CEBPZ, CEMIP2, CENPF, CEP170, CEP57L1, CFDP1, CFL1, CHAMP1, CHD4, CHD7, CHD8, CHORDC1, CIAPIN1, CIC, CIP2A, CKAP5, CLASP1, CLIC1, CLINT1, CNN2, CNN3, CNOT12, COBLL1, COIL, COL12A1, COMMD8, COPB1, COPG2, COPZ1, CORO1B, CPNE3, CPSF3, CPSF6, CRACD, CRK, CRKL, CROCC, CSDE1, CSRP1, CSTF2, CTNND1, CTPS1, CTTN, CYLD, DBN1, DBNL, DCP1B, DDB1, DDHD1, DDX10, DDX27, DDX39B, DDX3X, DDX42, DDX5, DDX60L, DEK, DHX15, DHX16, DHX29, DHX36, DHX9, DICER1, DNAH6, DNAJB1, DNAJC13, DNAJC8, DNM1L, DNMBP, DNMT1, DPYSL2, DPYSL3, DPYSL4, DRC3, DSG1, DSP, DVL2, DVL3, ECD, EEF1A1, EEF1A2, EEF1B2, EEF1D, EEF1G, EEF2, EFHD2, EHBP1, EIF2A, EIF2B4, EIF2S1, EIF3C, EIF4A1, EIF4B, EIF4G2, EIF4G3, EIF4H, EIF5, EIF5A, EIF5B, ELOA, ELP4, EMD, EMSY, ENO1, EPB41, EPRS1, EPS15L1, EPS8L2, ERC1, ESYT1, ETF1, EZR, FABP5, FAM114A1, FAM114A2, FAM50A, FAM91A1, FASN, FEN1, FHOD1, FKBP3, FKBP4, FLNA, FLNC, FNBP4, FOXK1, FTSJ3, FUBP3, FUS, G3BP1, G6PD, GABPA, GAPDH, GATAD2B, GCN1, GEMIN5, GIGYF2, GNL2, GOLGA2, GPATCH4, GRWD1, GSDME, GSTO1, GTF2E2, GTF2F2, H1-0, H2AC11, H2BC13, H4C1, HAT1, HAUS6, HBS1L, HCFC1, HDLBP, HERC1, HGS, HLCS, HNRNPA1, HNRNPA2B1, HNRNPA3, HNRNPD, HNRNPF, HNRNPK, HNRNPL, HNRNPM, HNRNPR, HNRNPU, HP1BP3, HS1BP3, HSP90AA1, HSP90AB1, HSPA1A, HSPA4, HSPA5, HSPA8, HSPB1, HSPH1, HUWE1, IBTK, IFI16, IFIT3, IFIT5, IFT172, IFT74, IGBP1, IGF2BP2, IK, ILF3, INPPL1, IPO7, IVL, JMJD1C, JPT1, JUP, KEAP1, KHSRP, KIAA1217, KIAA1671, KIF13B, KIF14, KIF5B, KLC1, KPRP, KRI1, KRT18, KTN1, LARP1, LASP1, LCN2, LCP1, LDHA, LGALS1, LGALS7, LIMA1, LIMCH1, LIN54, LLGL1, LMNA, LPIN2, LPIN3, LPP, LRRC37B, LRRC59, LRTM3, LUC7L, LUZP1, LYPLA2, LZIC, MAGEA4, MAGED2, MAP1B, MAP2, MAP4, MAP4K4, MAPK6, MAPT, MCCC1, MDC1, MED1, MEF2D, MIDEAS, MKI67, MLLT11, MPHOSPH10, MRE11, MRTFB, MSN, MTR, MUC16, MYH14, MYH9, MYLK, MYO15B, MYO6, MYO9B, N4BP1, NAA50, NACA, NACC1, NANP, NAP1L1, NAP1L4, NASP, NAT10, NCAPG, NCAPH, NCK1, NCOR1, NEK9, NELFA, NELFCD, NELFE, NES, NFAT5, NFKB1, NFKB2, NFKBIE, NOB1, NOC3L, NOL11, NOL8, NOLC1, NONO, NOP2, NPM1, NSFL1C, NT5C2, NUCLEOLIN, NUDC, NUDCD3, NUDT5, NUMA1, NUMB, NUMBL, NUP214, NUP50, NUP62, NUP88, OPTN, ORC2, PABPC1, PAGE2, PAICS, PAIP1, PAK2, PALLD, PALM2AKAP2, PAPOLA, PAPOLB, PARP1, PARP9, PATL1, PC, PCBP1, PCBP2, PCCA, PCCB, PCMT1, PCNP, PDAP1, PDCD5, PDCL, PDCL3, PDIA6, PDLIM4, PDLIM5, PDS5A, PEA15, PES1, PFDN2, PFDN5, PFDN6, PFKFB2, PFN2, PGAM1, PGRMC2, PHACTR4, PHAX, PHF3, PIH1D1, PKM, PLA2G4A, PLCD4, PLEC, PLEKHA5, PLIN3, PLRG1, PLS3, PNN, POF1B, PPFIBP1, PPIA, PPID, PPM1B, PPME1, PPP1R10, PPP1R13L, PPP4R1, PPP4R3A, PRDX1, PRDX4, PRDX6, PRPF3, PRPF40A, PRRC2A, PRRC2B, PRRC2C, PRUNE1, PSMD1, PSMD12, PSMD2, PSMD8, PTPN11, PTPN12, PTPN23, PUF60, PUS7, PXN, RAB11FIP1, RAB11FIP5, RAI14, RAN, RANBP1, RANBP2, RANBP3, RANGAP1, RAPH1, RARS1, RASSF8, RBBP7, RBM10, RBM11, RBM25, RBM26, RBM27, REPS1, RFC1, RIC8A, RNMT, RPA1, RPAP3, RPL13, RPL14, RPL18A, RPL24, RPL27A, RPL3, RPL4, RPL6, RPL7A, RPLP2, RPRD2, RPS20, RPS23, RPS3A, RPS6KA1, RRBP1, RRP12, RRP1B, RRS1, RSL1D1, RTN4, RUVBL1, S100A10, S100A11, S100A16, S100A7, S100A8, S100A9, SAFB, SAP130, SAP30BP, SART1, SART3, SCAF4, SCN5A, SCRIB, SEC16A, SEC24B, SERBP1, SERPINB4, SET, SF1, SF3A1, SF3B1, SF3B2, SFPQ, SH3BP5L, SH3KBP1, SH3PXD2B, SHC1, SHTN1, SIN3B, SIPA1L1, SKIC2, SLC25A27, SLC25A5, SLC38A10, SLC3A2, SLK, SLMAP, SMAP1, SMARCA5, SMARCAD1, SMCR8, SMG8, SNAP29, SNRPA1, SNRPD1, SNRPD2, SNRPD3, SNRPE, SNW1, SNX1, SNX2, SNX5, SNX6, SNX9, SON, SPTAN1, SRP54, SRP68, SRSF11, SSB, SSH3, ST13, STAM2, STAT1, STAT2, STAT3, STAU1, STIP1, STK38, STMN1, STRAP, SUB1, SUGP1, SUGP2, SUGT1, SUSD1, SWAP70, SYNJ2, SYNPO, TAF7, TAGLN2, TANGO6, TARDBP, TASOR, TBC1D15, TBC1D8, TBCB, TBCEL, TCERG1, TCHP, TCOF1, TCP1, TDP2, TEAD1, TFIP11, TGM1, THADA, THOC2, THRAP3, TIPRL, TJP1, TK2, TLN1, TMEM269, TMPO, TOX4, TPD52, TPD52L2, TPR, TRIM25, TRIM28, TRIP6, TSC1, TTC1, TTC28, TTF2, TTN, TUBA1B, TUBA3E, TUBB, TUFM, TWF1, TWF2, TXN, TXNDC9, TXNL1, U2SURP, UBAP2, UBAP2L, UBC, UBE2O, UBE2V1, UNC45A, USP14, USP15, USP36, USP9X, UTP14A, UTRN, VBP1, VCP, VCPIP1, VDAC2, VIM, WAPL, WARS1, WASHC2C, WBP11, WDR36, WDR43, WDR70, WIPI1, WIPI2, WWOX, XAB2, XRN1, YAP1, YARS1, YEATS2, YKT6, YLPM1, YTHDF1, YWHAB, YWHAQ, ZBTB33, ZC3H11A, ZC3H14, ZC3H4, ZC3HAV1, ZFR, ZFYVE16, ZGRF1, ZMYM4, ZNF185, ZNF280C, ZNF608, ZNF622, ZNF638, ZRANB2, ZYX

Column: mmc5.xlsx-KATNB1-Prey
Caption: Supplemental Table S5
Genes (574): AAK1, AATF, ABCA7, ABCD3, ABCF1, ABCF2, ABHD14B, ACACA, ACACB, ACOT1, ACTN1, ACTN4, AGFG1, AHNAK, AHNAK2, AHSA1, AIP, ALDH18A1, ALMS1, ANKHD1, ANKRD17, ANKRD28, ANKRD52, ANKS1A, ANLN, ANXA1, ANXA2, AP1G1, AP3D1, APBB1, ARCN1, ARF3, ARF4, ARFGAP1, ARFGAP3, ARG1, ARHGAP21, ARHGAP29, ARPIN, ASAP1, ASCC3, ASNS, ATG2A, ATG2B, ATP5F1A, ATP5F1B, ATXN2L, BAG2, BAG3, BAZ1B, BIRC6, BRAP, BUB1B, C2CD4C, CACNA1D, CACYBP, CAD, CALD1, CAMSAP1, CAMSAP2, CAP1, CAPZB, CBX3, CCDC43, CCDC88A, CCT2, CCT3, CCT4, CCT5, CCT6A, CCT8, CD2AP, CDC23, CDC37, CEP170, CEP55, CFL1, CHD3, CHORDC1, CIAPIN1, CIP2A, CKAP5, CLASP1, CLINT1, CLTC, CNN2, CNN3, CNOT1, CNOT12, COMMD8, COPB1, COPB2, COPG2, CORO1B, CORO1C, CPSF3, CPSF6, CRK, CRKL, CROCC, CRYBG2, CRYBG3, CSDE1, CSE1L, CSTF2, CSTF2T, CTDP1, CTNND1, CTPS1, CTTN, DBN1, DBNL, DCP1A, DCP1B, DDHD1, DDOST, DDX1, DDX3X, DDX5, DEK, DHX16, DHX29, DHX9, DIAPH1, DIDO1, DLG5, DLGAP5, DNAJB1, DNAJC13, DNM1L, DNMBP, DPYSL2, DPYSL3, DPYSL4, DSG1, DVL2, DVL3, DYNC1H1, DYNC1I2, DYNC1LI1, ECD, EDC4, EEF1A1, EEF1A2, EEF1B2, EEF1D, EEF1G, EEF2, EFCAB3, EFHD2, EIF2A, EIF2S1, EIF3C, EIF3D, EIF3F, EIF3G, EIF3J, EIF3M, EIF4A1, EIF4B, EIF4ENIF1, EIF4G2, EIF5, EIF5A, EIF5B, ELP4, ELP6, ENO1, EPB41, EPHA2, EPRS1, EPS15L1, EPS8L2, ERBIN, ERC1, ERC2, ERCC6L, ESPL1, ESYT1, ETF1, EXOC4, EZR, FAM114A2, FAM120A, FAM91A1, FARSB, FASN, FBL, FHOD1, FKBP4, FLNA, FLNB, FLNC, FRYL, FSCN1, FXR1, G3BP1, GAPDH, GAPVD1, GART, GCN1, GEMIN5, GGA3, GIGYF2, GLMN, GMPS, GNL2, GPHN, GSDME, GTF2A1, H1-0, H2AC11, H2BC13, H4C1, HAUS5, HAUS6, HCFC1, HDLBP, HERC1, HNRNPA0, HNRNPA1, HNRNPA2B1, HNRNPF, HNRNPH3, HNRNPK, HNRNPM, HNRNPU, HSP90AA1, HSP90AB1, HSPA1A, HSPA4, HSPA5, HSPA8, HSPA9, HSPB1, HSPH1, IARS1, IFFO2, IFIT5, IFT172, IFT74, IGBP1, IPO7, IRAK1, ITGB4, ITPRID2, ITSN2, JMJD1C, JPT1, KATNA1, KATNAL1, KATNB1, KATNBL1, KATNIP, KDM3B, KEAP1, KIAA1671, KIF13B, KIF18A, KIF5B, KLC1, KNL1, KRI1, KRT18, KTN1, LARP1, LASP1, LCP1, LDHA, LDHB, LGALS1, LIMA1, LMNA, LPP, LRPPRC, LRRC59, LSM14B, LUZP1, MACF1, MACROH2A1, MAGEA4, MAGEB2, MAP1B, MAP3K20, MAP4, MAPK6, MAZ, MBOAT7, MCCC1, MCCC2, MECP2, MISP, MKI67, MPRIP, MRE11, MRTFB, MTR, MYH14, MYH9, MYO6, NACA, NAMPT, NANP, NAP1L1, NAP1L4, NASP, NCAPG, NCAPH, NCK1, NCOA6, NEK1, NEK3, NEK9, NES, NFKB2, NFKBIE, NMT1, NOB1, NONO, NOP2, NPM1, NSFL1C, NUCLEOLIN, NUDC, NUDCD3, NUDT5, NUMB, NUMBL, NUP160, NUP214, NUP62, NUP98, OGT, PABPC1, PAGE2, PAICS, PALM2AKAP2, PAPOLB, PC, PCBP1, PCBP2, PCCA, PCCB, PCM1, PCNA, PCNP, PDAP1, PDCD5, PDLIM4, PDLIM5, PDLIM7, PEA15, PEX5, PFDN1, PFDN2, PFDN4, PFDN5, PFDN6, PFN2, PGRMC2, PHB2, PIH1D1, PIK3AP1, PKM, PLCD4, PLEC, PLEKHA5, PLIN3, PPFIBP1, PPIA, PPID, PPP1CA, PPP1R12A, PPP1R13L, PRDX1, PRDX4, PRDX6, PREX1, PRKDC, PRPF8, PRRC2A, PRRC2C, PSMD1, PSMD2, PSMD4, PTK2, PTPN1, PTPN23, PUF60, PXN, RAB11FIP5, RAB1A, RACK1, RAD54L2, RAI14, RAN, RANBP1, RANBP2, RANGAP1, RARS1, RC3H2, RECQL, RELA, REPS1, RHOT2, RIPK2, RPA1, RPAP3, RPL10, RPL11, RPL13, RPL14, RPL15, RPL18, RPL18A, RPL22, RPL23, RPL24, RPL27, RPL27A, RPL3, RPL30, RPL4, RPL6, RPL7A, RPL8, RPL9, RPLP2, RPN2, RPRD2, RPS11, RPS15A, RPS16, RPS2, RPS20, RPS23, RPS24, RPS27L, RPS3, RPS3A, RPS4X, RPS6, RPS6KA1, RPS8, RPS9, RTCB, RTL9, RTN4, RUVBL1, RUVBL2, S100A9, SAFB, SAP30BP, SART1, SCRIB, SEC16A, SEC24B, SEC24C, SERBP1, SF1, SF3B1, SH3KBP1, SH3PXD2B, SHC1, SIPA1L1, SKIC2, SLC25A3, SLC25A5, SLC4A7, SLK, SMAP1, SMCR8, SNAP23, SNAP29, SNRPD1, SNRPD3, SNRPN, SNX1, SON, SPAG5, SPTBN1, SRP68, SRP72, SRSF11, SSX2IP, ST13, STAT1, STAT3, STAU1, STIP1, STK38, STK38L, STMN1, STRAP, SUGT1, SURF4, SYNE2, SYNJ1, SYNPO, TACC1, TAF7, TAGLN2, TANC1, TANC2, TANGO6, TAOK3, TBC1D15, TBC1D8, TCP1, TEX2, THOC2, TIPRL, TJP1, TK2, TLN1, TMEM33, TP53BP2, TPM3, TPR, TRIM25, TRIO, TRIP6, TSC1, TTC1, TTC4, TTF2, TUBA1B, TUBA1C, TUBA3E, TUBB, TUBB3, TUBB6, TUBGCP6, TWF2, TXNDC9, TXNL1, UBA6, UBAP2, UBAP2L, UBC, UBE2O, UNC45A, USO1, USP14, USP15, UTRN, VARS1, VBP1, VCPIP1, VDAC1, VDAC2, VIM, WARS1, WASHC2C, WDR36, WDR43, WDR62, WIPI2, WWOX, XIAP, XRCC5, XRCC6, XRN1, YKT6, YTHDF2, YWHAB, ZBTB33, ZC3H14, ZC3HAV1, ZFYVE16, ZGRF1, ZMYM4, ZNF185, ZYX

Column: mmc5.xlsx-KATNB1-PreyGene
Caption: Supplemental Table S5
Genes (575): AAK1, AATF, ABCA7, ABCD3, ABCF1, ABCF2, ABHD14B, ACACA, ACACB, ACOT1, ACTN1, ACTN4, AGFG1, AHNAK, AHNAK2, AHSA1, AIP, ALDH18A1, ALMS1, ANKHD1, ANKRD17, ANKRD28, ANKRD52, ANKS1A, ANLN, ANXA1, ANXA2, AP1G1, AP3D1, APBB1, ARCN1, ARF3, ARF4, ARFGAP1, ARFGAP3, ARG1, ARHGAP21, ARHGAP29, ARPIN, ASAP1, ASCC3, ASNS, ATG2A, ATG2B, ATP5F1A, ATP5F1B, ATXN2L, BAG2, BAG3, BAZ1B, BIRC6, BRAP, BUB1B, C2CD4C, CACNA1D, CACYBP, CAD, CALD1, CAMSAP1, CAMSAP2, CAP1, CAPZB, CBX3, CCDC43, CCDC88A, CCT2, CCT3, CCT4, CCT5, CCT6A, CCT8, CD2AP, CDC23, CDC37, CEP170, CEP55, CFL1, CHD3, CHORDC1, CIAPIN1, CIP2A, CKAP5, CLASP1, CLINT1, CLTC, CNN2, CNN3, CNOT1, CNOT12, COMMD8, COPB1, COPB2, COPG2, CORO1B, CORO1C, CPSF3, CPSF6, CRK, CRKL, CROCC, CRYBG2, CRYBG3, CSDE1, CSE1L, CSTF2, CSTF2T, CTDP1, CTNND1, CTPS1, CTTN, DBN1, DBNL, DCP1A, DCP1B, DDHD1, DDOST, DDX1, DDX3X, DDX5, DEK, DHX16, DHX29, DHX9, DIAPH1, DIDO1, DLG5, DLGAP5, DNAJB1, DNAJC13, DNM1L, DNMBP, DPYSL2, DPYSL3, DPYSL4, DSG1, DVL2, DVL3, DYNC1H1, DYNC1I2, DYNC1LI1, ECD, EDC4, EEF1A1, EEF1A2, EEF1B2, EEF1D, EEF1G, EEF2, EFCAB3, EFHD2, EIF2A, EIF2S1, EIF3C, EIF3D, EIF3F, EIF3G, EIF3J, EIF3M, EIF4A1, EIF4B, EIF4ENIF1, EIF4G2, EIF5, EIF5A, EIF5B, ELP4, ELP6, ENO1, EPB41, EPHA2, EPRS1, EPS15L1, EPS8L2, ERBIN, ERC1, ERC2, ERCC6L, ESPL1, ESYT1, ETF1, EXOC4, EZR, FAM114A2, FAM120A, FAM91A1, FARSB, FASN, FBL, FHOD1, FKBP4, FLNA, FLNB, FLNC, FRYL, FSCN1, FXR1, G3BP1, GAPDH, GAPVD1, GART, GCN1, GEMIN5, GGA3, GIGYF2, GLMN, GMPS, GNL2, GPHN, GSDME, GTF2A1, H1-0, H2AC11, H2BC13, H4C1, HAUS5, HAUS6, HCFC1, HDLBP, HERC1, HNRNPA0, HNRNPA1, HNRNPA2B1, HNRNPF, HNRNPH3, HNRNPK, HNRNPM, HNRNPU, HSP90AA1, HSP90AB1, HSPA1A, HSPA4, HSPA5, HSPA8, HSPA9, HSPB1, HSPH1, IARS1, IFFO2, IFIT5, IFT172, IFT74, IGBP1, IPO7, IRAK1, ITGB4, ITPRID2, ITSN2, JMJD1C, JPT1, KATNA1, KATNAL1, KATNB1, KATNBL1, KATNIP, KDM3B, KEAP1, KIAA1671, KIF13B, KIF18A, KIF5B, KLC1, KNL1, KRI1, KRT18, KTN1, LARP1, LASP1, LCP1, LDHA, LDHB, LGALS1, LIMA1, LMNA, LPP, LRPPRC, LRRC59, LSM14B, LUZP1, MACF1, MACROH2A1, MAGEA4, MAGEB2, MAP1B, MAP3K20, MAP4, MAPK6, MAZ, MBOAT7, MCCC1, MCCC2, MECP2, MISP, MKI67, MPRIP, MRE11, MRTFB, MTR, MYH14, MYH9, MYO6, NACA, NAMPT, NANP, NAP1L1, NAP1L4, NASP, NCAPG, NCAPH, NCK1, NCOA6, NEK1, NEK3, NEK9, NES, NFKB2, NFKBIE, NMT1, NOB1, NONO, NOP2, NPM1, NSFL1C, NUCLEOLIN, NUDC, NUDCD3, NUDT5, NUMB, NUMBL, NUP160, NUP214, NUP62, NUP98, OGT, PABPC1, PAGE2, PAICS, PALM2AKAP2, PAPOLB, PC, PCBP1, PCBP2, PCCA, PCCB, PCM1, PCNA, PCNP, PDAP1, PDCD5, PDLIM4, PDLIM5, PDLIM7, PEA15, PEX5, PFDN1, PFDN2, PFDN4, PFDN5, PFDN6, PFN2, PGRMC2, PHB2, PIH1D1, PIK3AP1, PKM, PLCD4, PLEC, PLEKHA5, PLIN3, PPFIBP1, PPIA, PPID, PPP1CA, PPP1R12A, PPP1R13L, PRDX1, PRDX4, PRDX6, PREX1, PRKDC, PRPF8, PRRC2A, PRRC2C, PSMD1, PSMD2, PSMD4, PTK2, PTPN1, PTPN23, PUF60, PXN, RAB11FIP5, RAB1A, RACK1, RAD54L2, RAI14, RAN, RANBP1, RANBP2, RANGAP1, RARS1, RC3H2, RECQL, RELA, REPS1, RHOT2, RIPK2, RPA1, RPAP3, RPL10, RPL11, RPL13, RPL14, RPL15, RPL18, RPL18A, RPL22, RPL23, RPL24, RPL27, RPL27A, RPL3, RPL30, RPL4, RPL6, RPL7A, RPL8, RPL9, RPLP2, RPN2, RPRD2, RPS11, RPS15A, RPS16, RPS2, RPS20, RPS23, RPS24, RPS27L, RPS3, RPS3A, RPS4X, RPS6, RPS6KA1, RPS8, RPS9, RTCB, RTL9, RTN4, RUVBL1, RUVBL2, S100A9, SAFB, SAP30BP, SART1, SCRIB, SEC16A, SEC24B, SEC24C, SERBP1, SF1, SF3B1, SH3KBP1, SH3PXD2B, SHC1, SIPA1L1, SKIC2, SLC25A3, SLC25A5, SLC4A7, SLK, SMAP1, SMCR8, SNAP23, SNAP29, SNRPD1, SNRPD3, SNRPN, SNX1, SON, SPAG5, SPTBN1, SRP68, SRP72, SRSF11, SSX2IP, ST13, STAT1, STAT3, STAU1, STIP1, STK38, STK38L, STMN1, STRAP, SUGT1, SURF4, SYNE2, SYNJ1, SYNPO, TACC1, TAF7, TAGLN2, TANC1, TANC2, TANGO6, TAOK3, TBC1D15, TBC1D8, TCP1, TEX2, THOC2, TIPRL, TJP1, TK2, TLN1, TMEM269, TMEM33, TP53BP2, TPM3, TPR, TRIM25, TRIO, TRIP6, TSC1, TTC1, TTC4, TTF2, TUBA1B, TUBA1C, TUBA3E, TUBB, TUBB3, TUBB6, TUBGCP6, TWF2, TXNDC9, TXNL1, UBA6, UBAP2, UBAP2L, UBC, UBE2O, UNC45A, USO1, USP14, USP15, UTRN, VARS1, VBP1, VCPIP1, VDAC1, VDAC2, VIM, WARS1, WASHC2C, WDR36, WDR43, WDR62, WIPI2, WWOX, XIAP, XRCC5, XRCC6, XRN1, YKT6, YTHDF2, YWHAB, ZBTB33, ZC3H14, ZC3HAV1, ZFYVE16, ZGRF1, ZMYM4, ZNF185, ZYX
